Paper: PMC8493028
Gene lists read by software from the paper's tables and supplementary files (Rummagene). Names were converted to human gene symbols, whatever the organism studied; row order is not kept.

Column: DataSheet_2.xlsx-Sheet1-Supplementary_Table_2_The_90-gene_expression_data_of_valid_samples; DataSheet_3.xlsx-Sheet1-Supplementary_Table_3_Details_of_the_90-gene_list
Caption: than 38 were excluded. The 90-genes expression data of valid samples were provided in **Supplementary Table 2**  Click here for additional data file
Genes (89): KRT20, SFN, CXCL14, DLK1, CEACAM5, SPP1, CLDN18, MGP, HBB, PTN, GREM1, GFAP, C7, TSPAN8, ATP1B1, PIGR, LUM, SULT2A1, S100P, MMP3, SLC3A1, VEGFA, TH, PLA2G2A, ASPN, AZGP1, S100A8, RPS11, MMP1, MSMB, CLU, FABP4, NPTX2, CDH1, SPINK1, GPX3, GPM6B, KRT14, PEG3, CEACAM6, EPCAM, ID4, PCDH7, GATA3, CHGA, TG, SCGB2A2, PCP4, GCG, PTGDS, KRT15, KRT13, POSTN, ACP3, RPS4Y1, SST, KLK3, KRT19, S100A2, CYP17A1, TM4SF4, NPY1R, SFTPB, TYRP1, LGALS4, GJA1, CA12, SERPINB3, PRRX1, APOD, TACSTD2, ESR1, KLK2, CHI3L1, NKX3-1, FABP1, SFRP1, ISL1, IGFBP2, PI15, MMP12, COL11A1, ACTG2, AGR2, SERPINA3, CDH17, IGFBP7, JCHAIN, APOBEC3B
